Paper: PMC7707953
Gene lists read by software from the paper's tables and supplementary files (Rummagene). Names were converted to human gene symbols, whatever the organism studied; row order is not kept.

Column: BMRI2020-9237381.nxml--Protein_name
Caption: MF and HIs. Detailed information of DEPs was provided in Supplementary Table S2, and **Table 1**  The top 20 upregulated and downregulated differentially expressed protein (DEPs)SUSD5BTN2A2CPNE7SLC27A3TBATAGPHNLENG9RGL1CIRBPATAT1ATRXJPH1GRIFINUSP4LSAMPSERF2PACS1PDE6CSLC35C2ZNF839
Genes (20): CIRBP, ATAT1, LENG9, GRIFIN, RGL1, PACS1, BTN2A2, SLC35H1, ATRX, SERF2, GPHN, LSAMP, TBATA, USP4, SLC27A3, SUSD5, ZNF839, JPH1, CPNE7, PDE6C

Column: 9237381.f1.docx-1-Protein_name
Caption: Supplementary Table S1: clinical data of MF patients. Supplementary Table S2: the analysis of differentially expressed protein. Supplementary Table S3: detailed top 5 canonical pathways. Supplementary Table S4: top upstream regulators. Supplementary Table S5: top network. Supplementary Table S6: the categories of the network of cancer. Supplementary Table S7: top causal network. Supplementary Figure S1: the interactive relationships between upstream regulators and target proteins  Click here for additional data file
Genes (77): JPH1, ZNF839, ZNF768, BTN2A2, TOP6BL, LSAMP, PDE6C, SYNE2, SUSD5, RGL1, CPNE7, TBC1D32, CLASP1, ZBTB10, ATRX, GRIFIN, HNRNPLL, ATP6V0A2, GNAS, CCDC87, OXR1, TBATA, EVX2, ITIH4, C2CD4C, SERF2, CHD9, FOXD4L1, SLC35H1, UNC13B, TCOF1, NAA30, ADAMTS7, PSME4, PKM, CNPY3, PCDH15, MROH7, RNF213, LENG9, SON, USP4, ANAPC2, CLU, RBMXL3, ATAT1, SIPA1L1, ESYT2, FGG, TRIP11, HNRNPA2B1, CIRBP, TMF1, ROBO4, OTUD7A, SLC39A4, LGR6, SPAG6, COBLL1, HMX1, LTBP4, GCN1, QSOX1, GPHN, NLRX1, APOH, CBFA2T3, HBA1, SERAC1, PACS1, KIF2C, LMTK3, PCDH12, VPS13C, NRK, FZR1, SLC27A3
